Paper: PMC5289017
Source: Rummagene, which extracts columns of genes from supplementary tables. Genes are given as human symbols even where the study used another organism, and not in the table's order.

Column: supp_3.1.e130_Supplemental_Data.docx-1-Gene_name
Caption: Supplemental Data
Genes (25): ADIRF, ATAD1, BMPR1A, CCSER2, CDHR1, FAM25A, GHITM, GLUD1, GRID1, KLLN, LDB3, LRIT1, LRIT2, MINPP1, MMRN2, NRG3, NUTM2A, OPN4, PAPSS2, PTEN, RGR, RNLS, SHLD2, SNCG, WAPL

Column: supp_3.1.e130_Supplemental_Data.docx-2-Gene
Caption: Supplemental Data
Genes (14): ACTA2, BMPR1A, CDHR1, FAS, GLUD1, KLLN, LIPA, LIPN, MINPP1, PAPSS2, PDLIM5, PTEN, RGR, SLC16A12
